Gene lists read by software from the paper's tables and supplementary files (Rummagene). Names were converted to human gene symbols, whatever the organism studied; row order is not kept.

Genes (27): ALB APOB APOH BAX BCL2 CAT CCL2 DBH EPHX2 HMGCR IFNG IGF1 IL10 IL1B IL6 INSR IRS1 NR3C1 PCK1 PIK3R1 PON1 PPARA PPARG SERPINE1 SOD1 TH VDR
Column: eh5c00030_si_001.pdf-10-Gene_Symbol

Paper: PMC12281205
